Source: Rummagene, which extracts columns of genes from supplementary tables. Genes are given as human symbols even where the study used another organism, and not in the table's order.

Genes (59): ANLN ASPM BUB1 BUB1B CCNE2 CCNY CDC6 CDCA2 CDK1 CDKN1C CDKN3 CENPE CENPF CEP55 CETN2 CKS2 CLSPN COX11 COX19 CPAP DTL DYNLT3 ERCC3 EZH2 FANCA FIGNL1 GANAB H2AC8 H2AZ1 H2AZ2 H2BC21 HMMR INCENP ITGB1 ITGB3BP KIF11 KIF14 KIF18B KIF20B KIF4A KNTC1 MCM6 MKI67 MRFAP1 NCAPG NCAPG2 NEK2 RACGAP1 RPA1 RRM2 SGO2 SLFN11 SMC4 STIL TOP2A TUBA1B TUBA1C TUBB4B WDR62
Column: mmc13.xlsx-Design_Data-nCounter_CodeSet_Design_Report_-_Data; mmc13.xlsx-Design_Data-Unnamed_8; mmc13.xlsx-Isoform_Coverage-nCounter_CodeSet_Design_Report_-_Isoform_Coverage; mmc13.xlsx-Isoform_Coverage-Unnamed_2
Caption: ∗, p < 0.05. See also Figures S5–S7 and S12, and Tables S6 and **S15**  Table S15. Design of the NanoString probe sequences for the 53 mitotic genes, related to Figures 2C, 6D, and S12

Genes (172): ACBD7 ACTB ACTG1 ADI1 ADSS1 AHCY ALG6 ANLN ANPEP ANXA2 APMAP APOLD1 ARHGAP11A ARMH4 ASPM ATAD2 ATPSCKMT AZGP1 BASP1 BRI3BP BUB1 BUB1B BZW2 C5 CA6 CCDC159 CCNE2 CD81 CDC6 CDCA2 CDK1 CDKN1C CDKN3 CENPE CENPF CEP55 CETN2 CFL1 CHAC2 CIRBP CKAP2 CKS2 CLSPN CLU COL8A1 CPAP CPNE1 CREB5 CSRP2 CYB5D2 CYCS DCAF13 DDIAS DEPDC1 DEPDC1B DIAPH3 DTL DYNLT3 ENDOD1 ERMP1 ESCO2 EZH2 FANCA FIGNL1 FITM2 FKBP14 FKBP5 FKBP7 FOCAD FSCN1 FTL GALNT2 GAS2L3 GEMIN8 GINS4 GLCE GPR137B GPX2 GSN H2AC8 H2AZ1 H2AZ2 H2BC21 HBA2 HIBCH HJURP HMMR ICMT IDH2 IMPDH2 INCENP IQCN ITGB1 ITGB3BP KIF11 KIF14 KIF18B KIF20B KIF4A KNTC1 KPNA2 KRT13 LLPH LRRC20 LTA4H LYRM7 MCM6 MIDN MKI67 MLEC MORF4L2 MOXD1 MT2A MYO7B NCAPG NCAPG2 NEK2 NQO1 NUDT6 PARPBP PCYOX1L PEG10 PERP PHTF2 PIGM PIMREG PKM PLCB3 PLOD2 PLS1 POLD4 POLR3G PPAT PPIA PRDX1 PTGER3 RACGAP1 RFC5 RNF227 RNGTT RPA1 RPL22L1 RRM2 SDC4 SGO2 SLC25A5 SLC8B1 SLC9A3 SLFN11 SMC4 STIL STXBP1 TFAP2A TIMP1 TKFC TMIGD3 TMSB15A TMSB4X TOP2A TRIM59 TST TTC13 TUBA1B TUBA1C TUBB4B UAP1 UBA1 UBE2T UNC119B UXS1 VGF WDR62
Column: mmc2.xlsx-shared192upBy3OSKdata42samples-ENSEMBL
Caption: 191 genes were commonly upregulated by the 3 BETΔBD1ΔET fragments (Figures S6C and S6F, **Table S4**)  Table S4. Normalized read counts for the 191 genes commonly upregulated by the three BETΔBD1ΔET deletion mutants in the human reprogramming cells, related to Figures 2, 6D, S6C, S7A, and Table S6

Genes (182): ACBD7 ACTB ACTG1 ADI1 ADSS1 AHCY ALG6 ANLN ANPEP ANXA2 APMAP APOLD1 ARHGAP11A ARMH4 ASPM ATAD2 ATPSCKMT AZGP1 BASP1 BRI3BP BUB1 BUB1B BZW2 C5 CA6 CCDC159 CCNE2 CD81 CDC6 CDCA2 CDK1 CDKN1C CDKN3 CENPE CENPF CEP55 CETN2 CFL1 CHAC2 CIRBP CKAP2 CKS2 CLSPN CLU COL8A1 CPAP CPNE1 CREB5 CSRP2 CYB5D2 CYCS DCAF13 DDIAS DEPDC1 DEPDC1B DIAPH3 DTL DYNLT3 ENDOD1 ERMP1 ESCO2 EZH2 FANCA FIGNL1 FITM2 FKBP14 FKBP5 FKBP7 FOCAD FSCN1 FTL GALNT2 GAS2L3 GEMIN8 GINS4 GLCE GPR137B GPX2 GSN H2AC8 H2AZ1 H2AZ2 H2BC21 HBA2 HIBCH HJURP HMMR ICMT IDH2 IMPDH2 INCENP IQCN ITGB1 ITGB3BP KIF11 KIF14 KIF18B KIF20B KIF4A KNTC1 KPNA2 KRT13 LLPH LRRC20 LTA4H LYRM7 MCM6 MIDN MKI67 MLEC MORF4L2 MOXD1 MT-ATP6 MT-CO1 MT-CO2 MT-CO3 MT-CYB MT-ND2 MT-ND4 MT-ND4L MT-ND5 MT-ND6 MT2A MYO7B NCAPG NCAPG2 NEK2 NQO1 NUDT6 PARPBP PCYOX1L PEG10 PERP PHTF2 PIGM PIMREG PKM PLCB3 PLOD2 PLS1 POLD4 POLR3G PPAT PPIA PRDX1 PTGER3 RACGAP1 RFC5 RNF227 RNGTT RPA1 RPL22L1 RRM2 SDC4 SGO2 SLC25A5 SLC8B1 SLC9A3 SLFN11 SMC4 STIL STXBP1 TFAP2A TIMP1 TKFC TMIGD3 TMSB15A TMSB4X TOP2A TRIM59 TST TTC13 TUBA1B TUBA1C TUBB4B UAP1 UBA1 UBE2T UNC119B UXS1 VGF WDR62
Column: mmc2.xlsx-shared192upBy3OSKdata42samples-SYMBOL

Genes (833): A2M ABCB10 ABCC3 ABCC4 ACACA ACKR4 ACO1 ACOX2 ACP3 ACVRL1 ADAM8 ADAMTS12 ADCY7 ADGRA2 ADGRB1 ADGRE2 ADORA1 ADORA2A AFF3 AGPAT2 AKAP6 AKR1A1 AKR1B1 ALDH1A3 ALPK2 ANOS1 ANPEP ANXA11 ANXA6 AOX1 AP3S1 APBB1IP APOBEC3B APOD APPL1 APPL2 AQP1 ARAP3 AREG ARG2 ARHGAP10 ARHGAP11A ARHGAP22 ARHGAP24 ARHGAP28 ARHGDIA ARHGEF17 ARHGEF28 ARHGEF40 ARHGEF6 ARHGEF9 ARID5B ARL3 ARMC9 ARNT2 ARRB1 ARRDC3 ARTN ASB5 ASIC1 ASPH ASPM ASS1 ATL1 ATP2B4 AURKA B4GALT2 BACH1 BACH2 BAIAP2L1 BATF3 BBS2 BCAR1 BCAT2 BCL7C BDKRB1 BDKRB2 BEND6 BICC1 BID BIRC5 BLOC1S5 BMPER BNIP3 BNIP3L BOP1 BST1 BUB1 BUB1B C1GALT1C1 C1QBP C1QTNF1 CA9 CACNA1C CAD CALM3 CALR CAMKK1 CAMKMT CAPN2 CARD19 CARM1 CASP1 CASP10 CASP4 CAT CAV1 CAV2 CBX5 CC2D2A CCBE1 CCDC92 CCL7 CCN3 CCND1 CCR7 CD109 CD40 CD44 CD63 CD74 CDC20 CDC42EP1 CDC42EP3 CDC42EP5 CDCA8 CDH13 CDK2 CEBPD CENPF CEP55 CFAP69 CHCHD10 CHCHD2 CHCHD6 CHI3L1 CHID1 CHRDL1 CHRM2 CHRM3 CIITA CISH CIT CLEC11A CNIH2 CNTNAP1 COL16A1 COL1A1 COL1A2 COL3A1 COL6A1 COL6A2 COLEC10 COLEC12 CORO1C COTL1 CPAP CPNE1 CPNE3 CPNE7 CRABP2 CREB3L2 CRMP1 CSPG4 CTF1 CTHRC1 CTNNAL1 CTSB CTSC CUL4B CXCL12 CYB5B CYGB CYP26B1 CYP27B1 DACH1 DACT3 DAD1 DAP DAXX DCBLD2 DCC DCLK2 DCLRE1B DCN DENND1A DENND2B DENND3 DEPDC1 DEPDC7 DGAT2 DISC1 DKK3 DLC1 DLL4 DNAJC18 DNMBP DOCK1 DOCK5 DOCK7 DPF3 DPP4 DUSP5 DUSP6 DUSP7 DYNC2H1 DYRK3 E2F7 ECE1 ECHDC3 EEF1A1 EFNB3 EGFR EIF2AK4 EIF5A ELK3 EMILIN1 ENO1 ENPP1 ENPP2 EPAS1 EPG5 EPHB2 EPOR EPS8 ERCC1 EREG ERLIN1 ERMP1 ERO1A ERRFI1 ESD ETS1 EVC EVL EXT1 F10 F2R F2RL1 F2RL2 FABP5 FAIM2 FAM13A FAM162A FAM20C FANCA FANCB FAP FASN FBLN1 FBLN5 FBXL8 FBXO2 FBXO32 FBXO4 FCHO1 FER1L6 FGF5 FH FIGNL1 FKBP10 FKBP1A FKBP5 FMN2 FMOD FN1 FOSL1 FOXM1 FZD2 G0S2 G6PD GAL GAPDH GAS1 GAS2L1 GAS6 GBP2 GCK GEM GINS4 GJC1 GLRX GLUL GMFB GNB4 GNG12 GNG2 GNPAT GPC1 GPI GPR153 GPR173 GPR176 GPR180 GPR68 GPRIN1 GPSM2 GPSM3 GPX7 GRAMD1A GRAMD1C GRAMD4 GREM1 GREM2 GRIN2A GSDME GSTM2 GSTM3 H2AZ1 H6PD HADH HCLS1 HECW1 HEYL HFE HGF HIC1 HIF3A HILPDA HIP1 HK2 HLA-DPA1 HLX HMGA2 HMGB1 HNRNPA1 HOXA11 HPRT1 HSD17B2 HSP90B1 HSPA2 HSPB7 HTRA1 HYAL3 ICAM1 IER3 IFI27L2 IFITM2 IFNE IFT122 IFT56 IFT57 IFT80 IGFBP2 IGFBP4 IKBKE IL11 IL13RA1 IL13RA2 IL1A IL1R1 IL27RA IMPDH2 ING2 INMT INPP4B INSIG1 IPO7 IQGAP1 IRAG1 IRAK2 IRAK3 ITGA10 ITGA11 ITGA2 ITGA3 ITGA7 ITGA8 ITGB1 ITGB3BP JAK3 JRK JUN KCNIP3 KCNK2 KIF14 KIF18A KISS1 KIT KLF2 KLHL15 KNTC1 KPTN KRT19 L1CAM LAMA1 LAMA2 LAMA3 LAMB1 LGALS1 LGALS3 LIMD1 LIMS1 LITAF LMAN1 LMBR1 LOC102723996 LOXL1 LOXL2 LOXL3 LPAR3 LPAR6 LPIN1 LPIN2 LPXN LRP11 LRRC8C LTBP1 LTBP2 LZTR1 MACIR MACROD1 MAF MAGED1 MANF MAP2K3 MAP3K20 MAP3K5 MAP3K6 MAPK13 MAPK15 MAPK3 MAPKBP1 MCTP2 MDFIC MEAK7 MECOM METTL3 MGARP MGAT5 MGST3 MILR1 MINAR1 MIOS MITF MME MMP1 MMP14 MMP19 MMS19 MOK MPI MPP1 MPST MPV17 MRGPRF MSN MSRA MSRB3 MSX1 MT1E MT2A MTMR4 MTSS2 MTUS1 MVK MVP MYADM MYC MYH9 MYLK MYO10 NAALADL2 NABP1 NACA NCAPG2 NEK11 NEK6 NEURL1B NFE2 NFIL3 NFKBID NFKBIZ NIBAN2 NID1 NIM1K NLE1 NLGN2 NLN NMNAT1 NNMT NOTCH2 NOTCH3 NPHP4 NPM1 NPTX1 NPW NQO1 NR1H3 NR2F1 NR2F2 NSMCE1 NTSR1 NUAK2 NUCB2 NUCLEOLIN NUDT1 NXN NXPH4 NYAP1 OBSCN OLFM2 OLFML2A OLFML2B OPN3 OSGIN2 OSMR OSTF1 OXCT1 P4HB PABPC4 PAG1 PALM3 PAM PAMR1 PANX1 PAQR8 PARP3 PARP4 PAX8 PBK PCLAF PCSK1 PDCD4 PDCD5 PDGFRA PDGFRB PDGFRL PDIA3 PDIA4 PDK1 PDK3 PDLIM1 PER1 PFAS PFKL PGK1 PGRMC1 PIAS3 PIK3CD PIK3IP1 PIK3R3 PKD1L2 PKM PLAT PLAU PLAUR PLD2 PLEK2 PLEKHG4 PLEKHG4B PLIN3 PLOD1 PLOD2 PLP2 PLXNB3 PNKP POLB POLD2 POLI POLR3G POU2F2 PPARG PPAT PPIA PPIB PPIF PPP2R1B PPP2R3A PPP2R5A PPP3CB PRCD PRCP PRDX4 PREX1 PRKAR1A PRKCA PRKD3 PRKG1 PRKG2 PRMT1 PRRX1 PRXL2A PRXL2C PSCA PSD3 PSD4 PSG9 PTCH2 PTGER3 PTGFR PTGIR PTGIS PTGR1 PTGS1 PTGS2 PTK7 PTPN13 PTPN3 PTPRF PTPRN PTTG1 PTX3 PYGO1 QARS1 RAB13 RAB27A RAB7B RAB8B RAC2 RAC3 RACGAP1 RACK1 RAD18 RAD54L RAPGEF4 RASA1 RASA2 RASA3 RCN3 RECK RELN REN RET RFC5 RFTN1 RFX2 RGMB RGS12 RGS17 RGS3 RHBDF2 RHOB RHOQ RIDA RIN1 RIN2 RIPK2 RITA1 RND3 RNF152 RNF157 RNF34 RPF2 RPGRIP1L RPL11 RPL13A RPL23 RPL24 RPL27 RPL3 RPL30 RPL37 RPL39 RPL5 RPS12 RPS15 RPS15A RPS16 RPS20 RPS3 RPS6 RPS7 RRM1 RSPO4 RSU1 RUNX2 RUVBL2 RYK S100A11 S100A6 S1PR2 S1PR3 SAMTOR SASH1 SAV1 SCAI SCARA3 SCARB1 SCG2 SCUBE3 SDK1 SELENON SEMA3A SEMA3F SEMA4F SERPINB2 SERPINE2 SERPINF1 SETD7 SFRP1 SGCD SGIP1 SGK3 SH2B3 SH3BP1 SH3BP2 SH3TC2 SHANK2 SHC3 SHCBP1 SHROOM2 SHROOM3 SIGMAR1 SIRPA SLC20A1 SLC25A27 SLC25A6 SLC29A1 SLC29A2 SLC37A4 SLC39A14 SMAD3 SMAP2 SMARCD3 SMURF2 SMYD2 SMYD3 SNAI2 SNCA SOCS2 SOCS3 SOCS5 SOX9 SPATA13 SPHK1 SPON2 SPRED1 SRD5A2 SREBF2 SRGN SRPX SRSF2 SRSF6 SSH1 SSR2 SSX2IP STAR STC1 STIL STK17B STK32C STK4 STMN3 STX1A STX1B SUV39H1 SUV39H2 SYNCRIP TAFA3 TBC1D4 TBC1D5 TBL1X TBX2 TCTN2 TDP1 TEAD2 TENM4 TESMIN TFAP4 TFPI TFRC TGFB1I1 TGFB3 THBS1 THG1L THRA TIFA TIMP2 TIPARP TIPE1 TLN1 TMED2 TMEM204 TMOD2 TNC TNFRSF10D TNFRSF11B TNFRSF1B TNIK TNS2 TOMM7 TOP2A TPT1 TRAF1 TRAF3IP2 TRAP1 TRHDE TRIB1 TRIM55 TRIP13 TRPA1 TRPV2 TSPAN14 TSPAN5 TSPO TSPYL2 TTC8 TTLL12 TUBA1B TWSG1 TXNDC15 TXNRD3 UACA UBA6 UBE2E2 UFC1 UHRF1 UNG USO1 USP53 VDAC1 VDR VEGFC VEPH1 VGF VIM VRK1 WDR12 WDR35 WDR54 WNK4 WNT5A WNT5B WWC1 WWTR1 XDH ZC3H12A ZDHHC9 ZEB1 ZFP36 ZFP36L1 ZRANB3
Column: mmc10.xlsx-OSK_vs_GFP_StressDown844-ENSEMBL
Caption: responses for both the up- (Tables 11 and S13, Figure S9F) and the downregulated (**Tables 12**)  Table S12. Normalized read counts and statistics for the 844 stress/stimulus-response genes downregulated by OSK as compared to GFP controls, related to Figures S9B and S9G

Genes (841): A2M ABCB10 ABCC3 ABCC4 ACACA ACKR4 ACO1 ACOX2 ACP3 ACVRL1 ADAM8 ADAMTS12 ADCY7 ADGRA2 ADGRB1 ADGRE2 ADORA1 ADORA2A AFF3 AGPAT2 AKAP6 AKR1A1 AKR1B1 ALDH1A3 ALPK2 ANOS1 ANPEP ANXA11 ANXA6 AOX1 AP3S1 APBB1IP APOBEC3B APOD APPL1 APPL2 AQP1 ARAP3 AREG ARG2 ARHGAP10 ARHGAP11A ARHGAP22 ARHGAP24 ARHGAP28 ARHGDIA ARHGEF17 ARHGEF28 ARHGEF40 ARHGEF6 ARHGEF9 ARID5B ARL3 ARMC9 ARNT2 ARRB1 ARRDC3 ARTN ASB5 ASIC1 ASPH ASPM ASS1 ATL1 ATP2B4 AURKA B4GALT2 BACH1 BACH2 BAIAP2L1 BATF3 BBS2 BCAR1 BCAT2 BCL7C BDKRB1 BDKRB2 BEND6 BICC1 BID BIRC5 BLOC1S5 BMPER BNIP3 BNIP3L BOP1 BST1 BUB1 BUB1B C1GALT1C1 C1QBP C1QTNF1 CA9 CACNA1C CAD CALM3 CALR CAMKK1 CAMKMT CAPN2 CARD19 CARM1 CASP1 CASP10 CASP4 CAT CAV1 CAV2 CBX5 CC2D2A CCBE1 CCDC92 CCL7 CCN3 CCND1 CCR7 CD109 CD40 CD44 CD63 CD74 CDC20 CDC42EP1 CDC42EP3 CDC42EP5 CDCA8 CDH13 CDK2 CEBPD CENPF CEP55 CFAP69 CHCHD10 CHCHD2 CHCHD6 CHI3L1 CHID1 CHRDL1 CHRM2 CHRM3 CIITA CISH CIT CLEC11A CNIH2 CNTNAP1 COL16A1 COL1A1 COL1A2 COL3A1 COL6A1 COL6A2 COLEC10 COLEC12 CORO1C COTL1 CPAP CPNE1 CPNE3 CPNE7 CRABP2 CREB3L2 CRMP1 CSPG4 CTF1 CTHRC1 CTNNAL1 CTSB CTSC CUL4B CXCL12 CYB5B CYGB CYP26B1 CYP27B1 DACH1 DACT3 DAD1 DAP DAXX DCBLD2 DCC DCLK2 DCLRE1B DCN DENND1A DENND2B DENND3 DEPDC1 DEPDC7 DGAT2 DISC1 DKK3 DLC1 DLL4 DNAJC18 DNMBP DOCK1 DOCK5 DOCK7 DPF3 DPP4 DUSP5 DUSP6 DUSP7 DYNC2H1 DYRK3 E2F7 ECE1 ECHDC3 EEF1A1 EFNB3 EGFR EIF2AK4 EIF5A ELK3 EMILIN1 ENO1 ENPP1 ENPP2 EPAS1 EPG5 EPHB2 EPOR EPS8 ERCC1 EREG ERLIN1 ERMP1 ERO1A ERRFI1 ESD ETS1 EVC EVL EXT1 F10 F2R F2RL1 F2RL2 FABP5 FAIM2 FAM13A FAM162A FAM20C FANCA FANCB FAP FASN FBLN1 FBLN5 FBXL8 FBXO2 FBXO32 FBXO4 FCHO1 FER1L6 FGF5 FH FIGNL1 FKBP10 FKBP1A FKBP5 FMN2 FMOD FN1 FOSL1 FOXM1 FZD2 G0S2 G6PD GAL GAPDH GAS1 GAS2L1 GAS6 GBP2 GCK GEM GINS4 GJC1 GLRX GLUL GMFB GNB4 GNG12 GNG2 GNPAT GPC1 GPI GPR153 GPR173 GPR176 GPR180 GPR68 GPRIN1 GPSM2 GPSM3 GPX7 GRAMD1A GRAMD1C GRAMD4 GREM1 GREM2 GRIN2A GSDME GSTM2 GSTM3 H2AZ1 H6PD HADH HCLS1 HECW1 HEYL HFE HGF HIC1 HIF3A HILPDA HIP1 HK2 HLA-DPA1 HLX HMGA2 HMGB1 HNRNPA1 HOXA11 HPRT1 HSD17B2 HSP90B1 HSPA2 HSPB7 HTRA1 HYAL3 ICAM1 IER3 IFI27L2 IFITM2 IFNE IFT122 IFT56 IFT57 IFT80 IGFBP2 IGFBP4 IKBKE IL11 IL13RA1 IL13RA2 IL1A IL1R1 IL27RA IMPDH2 ING2 INMT INPP4B INSIG1 IPO7 IQGAP1 IRAG1 IRAK2 IRAK3 ITGA10 ITGA11 ITGA2 ITGA3 ITGA7 ITGA8 ITGB1 ITGB3BP JAK3 JRK JUN KCNIP3 KCNK2 KIF14 KIF18A KISS1 KIT KLF2 KLHL15 KNTC1 KPTN KRT19 L1CAM LAMA1 LAMA2 LAMA3 LAMB1 LGALS1 LGALS3 LIMD1 LIMS1 LITAF LMAN1 LMBR1 LOC102723996 LOXL1 LOXL2 LOXL3 LPAR3 LPAR6 LPIN1 LPIN2 LPXN LRP11 LRRC8C LTBP1 LTBP2 LZTR1 MACIR MACROD1 MAF MAGED1 MANF MAP2K3 MAP3K20 MAP3K5 MAP3K6 MAPK13 MAPK15 MAPK3 MAPKBP1 MCTP2 MDFIC MEAK7 MECOM METTL3 MGARP MGAT5 MGST3 MILR1 MINAR1 MIOS MITF MME MMP1 MMP14 MMP19 MMS19 MOK MPI MPP1 MPST MPV17 MRGPRF MSN MSRA MSRB3 MSX1 MT-ATP6 MT-CO1 MT-CO2 MT-ND3 MT-ND4 MT1E MT2A MTMR4 MTSS2 MTUS1 MVK MVP MYADM MYC MYH9 MYLK MYO10 MYO18A NAALADL2 NABP1 NACA NBL1 NCAPG2 NEK11 NEK6 NEURL1B NFE2 NFIL3 NFKBID NFKBIZ NIBAN2 NID1 NIM1K NLE1 NLGN2 NLN NMNAT1 NNMT NOTCH2 NOTCH3 NPHP4 NPM1 NPTX1 NPW NQO1 NR1H3 NR2F1 NR2F2 NSMCE1 NTSR1 NUAK2 NUCB2 NUCLEOLIN NUDT1 NXN NXPH4 NYAP1 OBSCN OLFM2 OLFML2A OLFML2B OPN3 OSGIN2 OSMR OSTF1 OXCT1 P4HB PABPC4 PAG1 PALM3 PAM PAMR1 PANX1 PAQR8 PARP3 PARP4 PAX8 PBK PCLAF PCSK1 PDCD4 PDCD5 PDGFRA PDGFRB PDGFRL PDIA3 PDIA4 PDK1 PDK3 PDLIM1 PER1 PFAS PFKL PGK1 PGRMC1 PIAS3 PIK3CD PIK3IP1 PIK3R3 PKD1L2 PKM PLAT PLAU PLAUR PLD2 PLEK2 PLEKHG4 PLEKHG4B PLIN3 PLOD1 PLOD2 PLP2 PLXNB3 PNKP POLB POLD2 POLI POLR3G POU2F2 PPARG PPAT PPIA PPIB PPIF PPP2R1B PPP2R3A PPP2R5A PPP3CB PRCD PRCP PRDX4 PREX1 PRKAR1A PRKCA PRKD3 PRKG1 PRKG2 PRMT1 PRRX1 PRXL2A PRXL2C PSCA PSD3 PSD4 PSG9 PTCH2 PTGER3 PTGFR PTGIR PTGIS PTGR1 PTGS1 PTGS2 PTK7 PTPN13 PTPN3 PTPRF PTPRN PTTG1 PTX3 PYGO1 QARS1 RAB13 RAB27A RAB7B RAB8B RAC2 RAC3 RACGAP1 RACK1 RAD18 RAD54L RAPGEF4 RASA1 RASA2 RASA3 RCN3 RECK RELN REN RET RFC5 RFTN1 RFX2 RGMB RGS12 RGS17 RGS3 RHBDF2 RHOB RHOQ RIDA RIN1 RIN2 RIPK2 RITA1 RND3 RNF152 RNF157 RNF34 RPF2 RPGRIP1L RPL11 RPL13A RPL23 RPL24 RPL27 RPL3 RPL30 RPL37 RPL39 RPL5 RPS12 RPS15 RPS15A RPS16 RPS20 RPS3 RPS6 RPS7 RRM1 RSPO4 RSU1 RUNX2 RUVBL2 RYK S100A11 S100A6 S1PR2 S1PR3 SAMTOR SASH1 SAV1 SCAI SCARA3 SCARB1 SCG2 SCUBE3 SDK1 SELENON SEMA3A SEMA3F SEMA4F SERPINB2 SERPINE2 SERPINF1 SETD7 SFRP1 SGCD SGIP1 SGK3 SH2B3 SH3BP1 SH3BP2 SH3TC2 SHANK2 SHC3 SHCBP1 SHROOM2 SHROOM3 SIGMAR1 SIRPA SLC20A1 SLC25A27 SLC25A6 SLC29A1 SLC29A2 SLC37A4 SLC39A14 SMAD3 SMAP2 SMARCD3 SMURF2 SMYD2 SMYD3 SNAI2 SNCA SOCS2 SOCS3 SOCS5 SOD2 SOX9 SPATA13 SPHK1 SPON2 SPRED1 SRD5A2 SREBF2 SRGN SRPX SRSF2 SRSF6 SSH1 SSR2 SSX2IP STAR STC1 STIL STK17B STK32C STK4 STMN3 STX1A STX1B SUV39H1 SUV39H2 SYNCRIP TAFA3 TBC1D4 TBC1D5 TBL1X TBX2 TCTN2 TDP1 TEAD2 TENM4 TESMIN TFAP4 TFPI TFRC TGFB1I1 TGFB3 THBS1 THG1L THRA TIFA TIMP2 TIPARP TIPE1 TLN1 TMED2 TMEM204 TMOD2 TNC TNFRSF10D TNFRSF11B TNFRSF1B TNIK TNS2 TOMM7 TOP2A TPT1 TRAF1 TRAF3IP2 TRAP1 TRHDE TRIB1 TRIM55 TRIP13 TRPA1 TRPV2 TSPAN14 TSPAN5 TSPO TSPYL2 TTC8 TTLL12 TUBA1B TWSG1 TXNDC15 TXNRD3 UACA UBA6 UBE2E2 UFC1 UHRF1 UNG USO1 USP53 VDAC1 VDR VEGFC VEPH1 VGF VIM VRK1 WDR12 WDR35 WDR54 WNK4 WNT5A WNT5B WWC1 WWTR1 XDH ZC3H12A ZDHHC9 ZEB1 ZFP36 ZFP36L1 ZRANB3
Column: mmc10.xlsx-OSK_vs_GFP_StressDown844-SYMBOL

Genes (730): A2M ABCC9 ABI3 ACKR4 ACOX2 ACP3 ACP5 ACVRL1 ADA2 ADAM8 ADAMTS1 ADAMTS13 ADAR ADCY4 ADCY7 ADGRA2 ADGRB1 ADGRD1 ADM2 ADORA1 ADORA2A ADRA1D AFF3 AIM2 AIP AK4 AKAP6 AKR1C1 ALDH1A2 ALDH1A3 ANK1 APBB1IP APCDD1 APOBEC3F APOBEC3G APOD APOE APOL1 APOL2 APOL3 AQP1 ARAP3 AREG ARHGAP24 ARHGAP29 ARHGAP6 ARHGEF10L ARHGEF19 ARHGEF25 ARHGEF40 ARHGEF5 ARHGEF6 ARMC5 ARMC9 ARNT2 ASS1 ATL1 AZI2 B2M BACH2 BATF2 BATF3 BCL2L2 BDKRB2 BEX3 BIRC3 BMP2 BMPER BOC BRSK1 BST2 BTN2A1 BTN2A2 BTN3A1 BTN3A2 BTN3A3 C1QTNF1 C1R C1RL C1S CA9 CAB39L CACNB1 CACNB3 CACNG7 CACNG8 CAPN3 CARD16 CARD8 CASP1 CASP10 CAV1 CAV2 CBS CC2D2A CCL5 CCN3 CCR10 CD109 CD36 CD40 CD7 CD74 CDC42EP5 CDKN1C CDKN2A CDKN2B CEBPG CELSR3 CFH CFLAR CH25H CHAC1 CHD2 CHMP5 CHN1 CHRM2 CISH CLCN6 CLDN1 CMPK2 CNIH3 CNP CNTNAP1 COL15A1 COL16A1 COL1A2 COL3A1 COL6A1 COL6A2 COLEC10 COLEC12 COMT CPEB1 CRABP2 CREBRF CRYAB CST1 CTHRC1 CTSC CTSL CTSS CUBN CXCL12 CXCL16 CXCL6 CYGB CYLD CYP26B1 DAB2IP DACH1 DACT3 DAPK2 DCHS1 DCN DDIT3 DDX60 DEF6 DENND1B DGKI DHX58 DIO2 DIRAS1 DIRAS3 DLG4 DLL1 DLL4 DMTN DNAJA4 DNAJC18 DOK4 DPYSL2 DTNA DTX3 DTX3L DUSP16 DUSP7 DYNC2H1 E2F7 EDA2R EDNRA EFNB3 EFS EIF2AK2 EMILIN2 ENPP1 ENPP2 EPC1 EPS8L2 ERAP1 ERAP2 ERMAP ERRFI1 ETV1 EVC EVC2 EXD2 F2RL1 FAIM FAIM2 FAM20A FAP FAS FBLN1 FBXO4 FBXO6 FBXW4 FCGRT FCHO1 FCRLA FCRLB FER1L6 FES FGD4 FGF1 FGF2 FGF5 FNDC4 FST FYN G0S2 GAP43 GAS1 GATA6 GBP1 GBP2 GBP3 GBP4 GFAP GGT5 GJA1 GJD3 GLUL GMPR GPR153 GPR162 GPR4 GPR68 GPSM3 GPX7 GREM1 GREM2 GRIA1 GRIN2A GRIN2D GRIP2 GTF2IRD1 GUCY1A2 HACE1 HAS2 HERC5 HERC6 HEYL HGF HHEX HIC1 HIF3A HLA-B HLA-C HLA-DPA1 HLA-E HLA-F HMCN2 HMGA2 HMOX1 HSD17B2 HSH2D HSPB7 HTRA3 HYAL3 IFI16 IFI27 IFI35 IFI44 IFI44L IFI6 IFIH1 IFIT1 IFIT2 IFIT3 IFIT5 IFITM1 IFITM2 IFITM3 IFNGR2 IFT81 IGFBP3 IGFBP4 IGFBP5 IGFBP6 IKBKE IL13RA2 IL15 IL15RA IL17RE IL18R1 IL1A IL1B IL1R1 IL20RB IL24 IL32 IL34 IL4I1 IL6 INHBA INHBE INMT INO80D INPP4B INPP5D INSIG1 IRAG1 IRAK2 IRAK3 IRF1 IRF7 IRF9 ISG15 ISG20 ITGA10 ITGA11 ITGA2 ITGA8 ITPKA ITPKB JAK2 JAK3 KAZALD1 KCNIP3 KCNK2 KCNK3 KDM6A KISS1 KLF11 KLF15 KLF4 KLF9 KMT5B KNDC1 KYNU LAMA2 LANCL2 LGALS3 LGALS3BP LGALS9 LHX9 LIF LIMS2 LOC102723996 LOXL3 LPAR1 LPAR6 LRP10 LRRK1 LRRK2 LTBP1 LTBP2 LTBP4 LURAP1L LY6E LYST LZTS2 MAGI2 MAP3K5 MAP7 MAPK11 MAPK12 MAPK13 MASP1 MAST4 MBP MCHR1 MCTP2 MDFIC MDK MFAP4 MGLL MGST2 MILR1 MLKL MLLT11 MME MMP19 MOK MOV10 MRAS MRGPRF MSC MSX1 MTSS2 MTUS1 MUC1 MVB12A MVB12B MX1 MX2 MXRA5 MYD88 MYPN N4BP1 NAMPT NBN NCALD NCF2 NCOA7 NDN NEK11 NEK8 NETO1 NFATC2 NFATC4 NFIL3 NFKB2 NFKBIL1 NIM1K NLRC5 NLRP1 NLRX1 NMI NNMT NOTCH1 NOTCH3 NOTCH4 NOX4 NPR2 NPR3 NPTX1 NR1D1 NR4A2 NRG1 NRP1 NRROS NSMCE4A NUAK2 NYAP1 OAS1 OAS2 OAS3 OASL OLFM2 OLFML2B OSBPL7 OSCAR OSCP1 P2RX4 PALM PAMR1 PANX2 PAPPA PARP10 PARP14 PARP3 PARP9 PATJ PCK2 PCSK1 PDCD1LG2 PDE1C PDE4A PDE4B PDGFRA PDGFRB PDGFRL PDK1 PEAR1 PELI2 PHF14 PIANP PID1 PIK3IP1 PITPNC1 PITPNM2 PLA2G4C PLA2R1 PLAT PLEKHA4 PLEKHF1 PLEKHG4 PLEKHG4B PLEKHH3 PLIN2 PLPP2 PLPP3 PLSCR1 PMAIP1 PML PNPT1 POSTN POU2F2 PPARG PPP3CC PRCD PRDM1 PRDM11 PRDM5 PRKAR1A PRKCE PRKD2 PRKG1 PRKG2 PROS1 PRPH2 PRR5 PRRX1 PRXL2C PSD PSD3 PSD4 PSMB10 PSMB8 PSMB9 PSPN PTGER1 PTGIR PTGIS PTGS1 PTGS2 PTN PTPN13 PTPRN2 PXK PYCARD RAB13 RAB15 RAB27A RAB38 RAB42 RAC3 RAPGEF3 RAPGEF4 RARG RASA4 RASA4B RASGRP3 RASL12 RASSF8 RBCK1 RBP5 REC8 RELB REN REV3L RGMB RGS17 RGS2 RGS3 RGS5 RHBDF2 RHOD RHOJ RICTOR RIGI RILP RIMS2 RIN2 RIPK3 RIPOR2 RIT1 RNASEH2B RNASEL RND3 RNF115 RNF152 RNF157 RNF213 RNLS ROBO2 ROBO4 ROR2 RORA RSAD2 RTP4 RUNX2 RXRA S1PR2 SACK1B SALL1 SAMD14 SAMHD1 SARM1 SASH1 SAV1 SCARA3 SCG2 SCUBE3 SDK1 SECTM1 SEMA3A SEMA3F SEMA6D SENP7 SERP2 SERPINB2 SERPINB6 SERPINE2 SERPINF1 SERPING1 SERPINH1 SESN2 SEZ6L2 SFRP1 SGCD SH3RF3 SH3TC2 SHANK1 SHANK3 SHC2 SHC4 SHFL SHISA5 SHROOM3 SIX1 SLC15A3 SLC20A1 SLC25A25 SLC2A10 SLC6A9 SLC7A8 SMAD1 SMOX SOCS2 SOCS5 SOD3 SORBS3 SP100 SPATA18 SPON2 SPRED1 SPRED3 SPRY1 SRC SRD5A2 SSC5D STAR STAT1 STAT2 STAT5A STC1 STC2 STING1 STMN2 STRA6 SULF1 SYT7 TAFA3 TAP1 TAP2 TAPBPL TBKBP1 TCF12 TCF7 TCIM TCTN2 TENM4 TFAP4 TFPI TGFB1I1 TGFB3 THBD THEMIS2 THG1L THNSL2 TIAM2 TIE1 TLE5 TLK2 TLR3 TMEM100 TMEM204 TMEM9 TNFAIP3 TNFRSF10A TNFRSF11B TNFRSF14 TNFRSF19 TNFSF12 TNFSF13B TNFSF18 TNNT1 TNS1 TNS2 TNS3 TRAF1 TRAF3IP2 TRAF5 TRIB3 TRIM14 TRIM16 TRIM21 TRIM22 TRIM25 TRIM38 TRIM55 TRIM56 TRPV2 TSKU TSPOAP1 TXNDC15 TYMP UACA UBA7 UBXN8 UFC1 UNC13A USP18 USP51 USP53 VASH1 VEGFA VEGFC VEPH1 VGLL4 VRK2 WIPI1 WLS WNT5A WWTR1 XAF1 XBP1 XDH XRN1 ZBTB38 ZCWPW1 ZDHHC1 ZEB1 ZEB2 ZFP36L2 ZNF219 ZNFX1
Column: mmc7.xlsx-stimulus733data46samples-ENSEMBL
Caption: total, 734 genes (55.3%) were in the general category of stress/stimulus responses (Figure 4B, **Table S9**)  Table S9. Normalized read counts for the 734 stress/stimulus-response genes commonly downregulated by the three BETΔBD1ΔET deletion mutants in naïve human fibroblasts, related to Figures 4A and 4B

Genes (731): A2M ABCC9 ABI3 ACKR4 ACOX2 ACP3 ACP5 ACVRL1 ADA2 ADAM8 ADAMTS1 ADAMTS13 ADAR ADCY4 ADCY7 ADGRA2 ADGRB1 ADGRD1 ADM2 ADORA1 ADORA2A ADRA1D AFF3 AIM2 AIP AK4 AKAP6 AKR1C1 ALDH1A2 ALDH1A3 ANK1 APBB1IP APCDD1 APOBEC3F APOBEC3G APOD APOE APOL1 APOL2 APOL3 AQP1 ARAP3 AREG ARHGAP24 ARHGAP29 ARHGAP6 ARHGEF10L ARHGEF19 ARHGEF25 ARHGEF40 ARHGEF5 ARHGEF6 ARMC5 ARMC9 ARNT2 ASS1 ATL1 AZI2 B2M BACH2 BATF2 BATF3 BCL2L2 BDKRB2 BEX3 BIRC3 BMP2 BMPER BOC BRSK1 BST2 BTN2A1 BTN2A2 BTN3A1 BTN3A2 BTN3A3 C1QTNF1 C1R C1RL C1S CA9 CAB39L CACNB1 CACNB3 CACNG7 CACNG8 CAPN3 CARD16 CARD8 CASP1 CASP10 CAV1 CAV2 CBS CC2D2A CCL5 CCN3 CCR10 CD109 CD36 CD40 CD7 CD74 CDC42EP5 CDKN1C CDKN2A CDKN2B CEBPG CELSR3 CFH CFLAR CH25H CHAC1 CHD2 CHMP5 CHN1 CHRM2 CISH CLCN6 CLDN1 CMPK2 CNIH3 CNP CNTNAP1 COL15A1 COL16A1 COL1A2 COL3A1 COL6A1 COL6A2 COLEC10 COLEC12 COMT CPEB1 CRABP2 CREBRF CRYAB CST1 CTHRC1 CTSC CTSL CTSS CUBN CXCL12 CXCL16 CXCL6 CYGB CYLD CYP26B1 DAB2IP DACH1 DACT3 DAPK2 DCHS1 DCN DDIT3 DDX60 DEF6 DENND1B DGKI DHX58 DIO2 DIRAS1 DIRAS3 DLG4 DLL1 DLL4 DMTN DNAJA4 DNAJC18 DOK4 DPYSL2 DTNA DTX3 DTX3L DUSP16 DUSP7 DYNC2H1 E2F7 EDA2R EDNRA EFNB3 EFS EIF2AK2 EMILIN2 ENPP1 ENPP2 EPC1 EPS8L2 ERAP1 ERAP2 ERMAP ERRFI1 ETV1 EVC EVC2 EXD2 F2RL1 FAIM FAIM2 FAM20A FAP FAS FBLN1 FBXO4 FBXO6 FBXW4 FCGRT FCHO1 FCRLA FCRLB FER1L6 FES FGD4 FGF1 FGF2 FGF5 FNDC4 FST FYN G0S2 GAP43 GAS1 GATA6 GBP1 GBP2 GBP3 GBP4 GFAP GGT5 GJA1 GJD3 GLUL GMPR GPR153 GPR162 GPR4 GPR68 GPSM3 GPX7 GREM1 GREM2 GRIA1 GRIN2A GRIN2D GRIP2 GTF2IRD1 GUCY1A2 HACE1 HAS2 HERC5 HERC6 HEYL HGF HHEX HIC1 HIF3A HLA-B HLA-C HLA-DPA1 HLA-E HLA-F HMCN2 HMGA2 HMOX1 HSD17B2 HSH2D HSPB7 HTRA3 HYAL3 IFI16 IFI27 IFI35 IFI44 IFI44L IFI6 IFIH1 IFIT1 IFIT2 IFIT3 IFIT5 IFITM1 IFITM2 IFITM3 IFNGR2 IFT81 IGFBP3 IGFBP4 IGFBP5 IGFBP6 IKBKE IL13RA2 IL15 IL15RA IL17RE IL18R1 IL1A IL1B IL1R1 IL20RB IL24 IL32 IL34 IL4I1 IL6 INHBA INHBE INMT INO80D INPP4B INPP5D INSIG1 IRAG1 IRAK2 IRAK3 IRF1 IRF7 IRF9 ISG15 ISG20 ITGA10 ITGA11 ITGA2 ITGA8 ITPKA ITPKB JAK2 JAK3 KAZALD1 KCNIP3 KCNK2 KCNK3 KDM6A KISS1 KLF11 KLF15 KLF4 KLF9 KMT5B KNDC1 KYNU LAMA2 LANCL2 LGALS3 LGALS3BP LGALS9 LHX9 LIF LIMS2 LOC102723996 LOXL3 LPAR1 LPAR6 LRP10 LRRK1 LRRK2 LTBP1 LTBP2 LTBP4 LURAP1L LY6E LYST LZTS2 MAGI2 MAP3K5 MAP7 MAPK11 MAPK12 MAPK13 MASP1 MAST4 MBP MCHR1 MCTP2 MDFIC MDK MFAP4 MGLL MGST2 MILR1 MLKL MLLT11 MME MMP19 MOK MOV10 MRAS MRGPRF MSC MSX1 MTSS2 MTUS1 MUC1 MVB12A MVB12B MX1 MX2 MXRA5 MYD88 MYPN N4BP1 NAMPT NBL1 NBN NCALD NCF2 NCOA7 NDN NEK11 NEK8 NETO1 NFATC2 NFATC4 NFIL3 NFKB2 NFKBIL1 NIM1K NLRC5 NLRP1 NLRX1 NMI NNMT NOTCH1 NOTCH3 NOTCH4 NOX4 NPR2 NPR3 NPTX1 NR1D1 NR4A2 NRG1 NRP1 NRROS NSMCE4A NUAK2 NYAP1 OAS1 OAS2 OAS3 OASL OLFM2 OLFML2B OSBPL7 OSCAR OSCP1 P2RX4 PALM PAMR1 PANX2 PAPPA PARP10 PARP14 PARP3 PARP9 PATJ PCK2 PCSK1 PDCD1LG2 PDE1C PDE4A PDE4B PDGFRA PDGFRB PDGFRL PDK1 PEAR1 PELI2 PHF14 PIANP PID1 PIK3IP1 PITPNC1 PITPNM2 PLA2G4C PLA2R1 PLAT PLEKHA4 PLEKHF1 PLEKHG4 PLEKHG4B PLEKHH3 PLIN2 PLPP2 PLPP3 PLSCR1 PMAIP1 PML PNPT1 POSTN POU2F2 PPARG PPP3CC PRCD PRDM1 PRDM11 PRDM5 PRKAR1A PRKCE PRKD2 PRKG1 PRKG2 PROS1 PRPH2 PRR5 PRRX1 PRXL2C PSD PSD3 PSD4 PSMB10 PSMB8 PSMB9 PSPN PTGER1 PTGIR PTGIS PTGS1 PTGS2 PTN PTPN13 PTPRN2 PXK PYCARD RAB13 RAB15 RAB27A RAB38 RAB42 RAC3 RAPGEF3 RAPGEF4 RARG RASA4 RASA4B RASGRP3 RASL12 RASSF8 RBCK1 RBP5 REC8 RELB REN REV3L RGMB RGS17 RGS2 RGS3 RGS5 RHBDF2 RHOD RHOJ RICTOR RIGI RILP RIMS2 RIN2 RIPK3 RIPOR2 RIT1 RNASEH2B RNASEL RND3 RNF115 RNF152 RNF157 RNF213 RNLS ROBO2 ROBO4 ROR2 RORA RSAD2 RTP4 RUNX2 RXRA S1PR2 SACK1B SALL1 SAMD14 SAMHD1 SARM1 SASH1 SAV1 SCARA3 SCG2 SCUBE3 SDK1 SECTM1 SEMA3A SEMA3F SEMA6D SENP7 SERP2 SERPINB2 SERPINB6 SERPINE2 SERPINF1 SERPING1 SERPINH1 SESN2 SEZ6L2 SFRP1 SGCD SH3RF3 SH3TC2 SHANK1 SHANK3 SHC2 SHC4 SHFL SHISA5 SHROOM3 SIX1 SLC15A3 SLC20A1 SLC25A25 SLC2A10 SLC6A9 SLC7A8 SMAD1 SMOX SOCS2 SOCS5 SOD3 SORBS3 SP100 SPATA18 SPON2 SPRED1 SPRED3 SPRY1 SRC SRD5A2 SSC5D STAR STAT1 STAT2 STAT5A STC1 STC2 STING1 STMN2 STRA6 SULF1 SYT7 TAFA3 TAP1 TAP2 TAPBPL TBKBP1 TCF12 TCF7 TCIM TCTN2 TENM4 TFAP4 TFPI TGFB1I1 TGFB3 THBD THEMIS2 THG1L THNSL2 TIAM2 TIE1 TLE5 TLK2 TLR3 TMEM100 TMEM204 TMEM9 TNFAIP3 TNFRSF10A TNFRSF11B TNFRSF14 TNFRSF19 TNFSF12 TNFSF13B TNFSF18 TNNT1 TNS1 TNS2 TNS3 TRAF1 TRAF3IP2 TRAF5 TRIB3 TRIM14 TRIM16 TRIM21 TRIM22 TRIM25 TRIM38 TRIM55 TRIM56 TRPV2 TSKU TSPOAP1 TXNDC15 TYMP UACA UBA7 UBXN8 UFC1 UNC13A USP18 USP51 USP53 VASH1 VEGFA VEGFC VEPH1 VGLL4 VRK2 WIPI1 WLS WNT5A WWTR1 XAF1 XBP1 XDH XRN1 ZBTB38 ZCWPW1 ZDHHC1 ZEB1 ZEB2 ZFP36L2 ZNF219 ZNFX1
Column: mmc7.xlsx-stimulus733data46samples-SYMBOL

Genes (64): ACTB ANLN ASPM BUB1 BUB1B CCNE2 CDC6 CDCA2 CDK1 CDKN1C CDKN3 CENPE CENPF CEP55 CETN2 CFL1 CKAP2 CKS2 CLSPN CPAP DDIAS DTL DYNLT3 ESCO2 EZH2 FANCA FIGNL1 H2AC8 H2AZ1 H2AZ2 H2BC21 HJURP HMMR INCENP ITGB1 ITGB3BP KIF11 KIF14 KIF18B KIF20B KIF4A KNTC1 MCM6 MKI67 MORF4L2 NCAPG NCAPG2 NEK2 NUDT6 PIMREG PLS1 RACGAP1 RPA1 RRM2 SGO2 SLC25A5 SLFN11 SMC4 STIL TOP2A TUBA1B TUBA1C TUBB4B WDR62
Column: mmc4.xlsx-cellcycle64genesData46samples-ENSEMBL; mmc4.xlsx-cellcycle64genesData46samples-SYMBOL
Caption: was also proportional to the dosages of the BETΔBD1ΔET peptides (Figures 2C and S6E, **Table S6**)  Table S6. Normalized read counts for the 64 cell cycle genes (including 53 mitotic genes) commonly upregulated by the three BETΔBD1ΔET deletion mutants in the reprogramming cells, related to Figures 2, 6D, S6C, S7A, and Table S4 (Table S6 is a subset of Table S4)

Paper: PMC9860338 (part 1 of 3)
